Source: Rummagene, which extracts columns of genes from supplementary tables. Genes are given as human symbols even where the study used another organism, and not in the table's order.

Genes (10): C2, C4A, C5, C3, SUPT20H, C7, C12orf57, PLAC8, C6, C9
Column: SC-016-D5SC04197J-s001.pdf-5-position

Paper: PMC12323868
